Paper: PMC6138434
Source: Rummagene, which extracts columns of genes from supplementary tables. Genes are given as human symbols even where the study used another organism, and not in the table's order.

Column: EMBJ-37-e99777-s003.xlsx-SILAC_for-Gene_names
Caption: cell culture in the presence or absence of q for 3 weeks (Fig EV3A–C, **Dataset EV1**)  Dataset EV1  Click here for additional data file
Genes (1897): HSPE1 NAP1L4 DHX8 CYP51A1 GCSH MYO1C PPP1R12A SLC25A3 RPS29 ACAA2 DPM1 H1-4 PRPF3 RCC2 RPL19 LARS1 ARPC5L ARF5 EIF3D PTMA EIF3H ETFA ITGA6 PCYOX1 USP5 MRPL50 ADAR GGCT DDX27 MAP2K1 PGRMC1 NDUFA8 DYNC1LI2 CYRIB S100A10 DUT THOP1 ACTR3 NSF PSAP CORO1C ATP1A1 RANBP2 OGFR SUPT5H LUC7L2 SORD NDUFV1 NSDHL EIF2A RAB8A NDUFS6 NCAPG RUVBL1 KRT7 ADRM1 RAD23A PSMD4 EIF4G2 SART1 GBP1 ACAT2 MRPL45 POLR1E SDCBP ALKBH5 TEX10 SMN1 S100A6 COPS3 DLAT ESD SCRN1 ARHGAP17 PDLIM7 CYC1 FADS1 SSBP1 PSMA7 PPM1G ZFR NAXE ISG15 ATXN10 CCDC47 CTNNB1 TUBB2B PPP1CB ILF2 RANBP3 TSLIG3A H2AZ2 HSPA4 LANCL1 CSRP2 MPC1 HK1 PQBP1 H3C1 ACTN1 PLIN3 RPS13 EIF6 AHCY IDH3B ALDH1B1 SUN1 ERLIN2 IMMT GOLGB1 THOC2 TARS1 H3C15 MRPL15 NDUFA7 LSM14A SCD PDLIM5 ACADM COMT RPLP1 POLE3 UFL1 RAB10 DDOST HNRNPD RPS3 PAFAH1B2 GPI TPR RPL14 RPL35 PCMT1 TOR1AIP1 CCT7 RANGAP1 UBA2 HSPH1 KIF11 EIF4G1 UBE2I ZMPSTE24 ILKAP PRKAR2A RPL36AL PBK G3BP1 FIP1L1 PAICS TRIM25 EIF1 PTRH2 ATP5PF YWHAE SOD2 ANXA6 TOMM5 SNRPA SNX1 FTO NUFIP2 KRR1 MTAP FLNC SF3A2 PUM3 RPL7 SRSF5 EEA1 APEX1 CSNK2B RFK CAVIN3 TIMM13 SMU1 MRPL41 TMEM256 NIBAN2 UAP1 AKAP12 EPPK1 CBR1 ERP44 HCCS NKRF COL5A1 TMED10 ACTG1 LIN7C GSPT1 ERGIC1 CUL1 MIF RPL27 SLC25A5 NUP85 DNAJB1 CSNK2A2 PSMD12 PRMT5 OGA TXNDC12 LGALS1 FH BCCIP IRF2BP2 ALDH18A1 RAD23B SMCHD1 TALDO1 APEH MRPS30 HBS1L CYB5R3 PABPN1 MRE11 COLGALT1 ITGB1 VARS1 LASP1 RPS12 TMEM167A EIF3M MRPS22 IMPDH2 RCN2 LGALS3 PKM CD44 LETM1 DHX36 PDHB UBAP2L CTBP1 GTPBP4 PSMD11 CLPX PRDX6 ACADVL RPP40 MCM4 DNAJC10 NRDC DAG1 NIPSNAP1 TXNRD1 TMEM165 DNM1L SFPQ APOOL RPS5 PFKP KRT17 OTUB1 EDF1 DDX52 EHD2 AP1B1 TGFBI U2SURP CBX3 FASTKD4 NOD1 SNX27 SRRM1 CTPS1 H2BC13 EIF4A3 SSR3 PGLS LMF2 TRIP13 NUTF2 EIF2S2 SMC3 NOP10 LBR HNRNPH3 PSMA2 OLA1 GCN1 TUBB3 MYH11 RPS19 EIF4A2 COPS5 CHMP2A REEP5 CSE1L POLR1B AKAP1 NME1 ECPAS SON SRSF10 RAB21 MAPK1 UQCRC2 RBM25 WDFY1 ANGEL2 ALYREF MDH1 LMAN1 SHC1 ECHS1 TIMM44 RPL13 HINT2 AP2S1 PCID2 CLINT1 NOC2L ADNP CSDE1 BANF1 GLS RAN CAPZA2 ZYX MRPL54 DARS1 MPRIP RPL27A XPO5 ME2 CCDC6 PSMC4 PHGDH ITGA11 PMPCA H1-10 PITPNA PRMT1 CCT3 RPS21 CD109 RPS15 HSD17B4 NUCKS1 HIGD1A TTLL12 DDX21 ACP1 SNRPD3 RAB5C TRAP1 ALDH7A1 DSG2 RUVBL2 KRT18 GPS1 HMGN1 EIF4E TAF8 IWS1 CFL2 DHX15 EIF3E HM13 SNX12 C11orf98 CTNNA1 NOLC1 CORO1B UBXN1 CLIC4 SNX3 RPS28 PODXL CBFB MTREX RPL12 S100A11 PLA2G4A ACIN1 YTHDC1 GEMIN5 ANP32B DSTN PPP4R2 SRA1 PABPC4 BAG3 MRPL13 GSTM4 RPL30 GOSR2 SART3 MSN PC CMBL PPA1 ATIC ATP5F1B DHCR7 SND1 PA2G4 RPL4 NR3C1 USP39 TBL3 KHSRP SAR1A EML4 MKI67 ITGAV MICOS13 SERPINB5 PCNP UBLCP1 DNM2 RPN2 SMARCD1 TIAL1 RPL36 ACLY SURF6 SLC3A2 NFS1 NCAPD2 ZC3H18 RPL31 UBE2V2 ATP5PD ALDOA EPRS1 COPS6 TM9SF2 COPS2 BPNT1 COXFA4 NOP56 RFC2 PLOD3 CNBP SEC22B SF3B3 PSME1 RECQL AATF GET3 ARPC1B PNPO CRTAP SLC29A1 ATP1B3 HNRNPH2 HSPA8 ATL3 HMOX1 GNPNAT1 CARHSP1 LUZP1 ANP32A CD151 HDAC1 MAPRE1 RTN3 PPIF RPS18 NIFK CD55 TWF2 RPL34 LIMCH1 NOP16 SURF4 SUCLG2 RBBP7 ACSL4 PHB1 AHSA1 RBM14 CDC42BPB OCIAD1 ARHGDIA HP1BP3 RSU1 ASCC2 BZW1 PNN MRPL33 PCBP3 ITPR3 SDHAF2 CNP MTA2 GALNT7 LYAR AKR1B1 PIR UBA6 LARP4 ATP5MG RTCB GBE1 PTBP1 RBX1 ATP6V1G1 GNAI1 SHMT2 GSTP1 UFM1 PGM1 TAGLN SCPEP1 RPN1 HSDL2 VTA1 ATP5PO PGAM1 GAPVD1 VPS26A PFAS BZW2 NCKAP1 DARS2 ITPA MEIS1 CARM1 SMARCE1 FDFT1 DRG1 YWHAZ TXN SRSF3 XPO1 DIAPH1 STRAP CCT5 DCTN1 HNRNPA0 DLST FHL2 DIABLO IPO7 ARPC3 LDHA MTHFD2 PWP2 MRRF RMDN3 GTF3C1 ACTB GBF1 MRC2 H1-0 WDR77 SNRPE MRPS27 SERPINB6 AP2M1 CUL4B NPM1 LONP1 KIF5B SRSF7 ALDH3A2 MISP TMOD3 HEXB SPCS2 EIF5B MAP2K2 YBX1 RAB5B PLAA IPO8 JPT1 SAP18 HNRNPM SRM SEH1L RBBP6 CAPG TMX2 ALPL DPY30 PRPS1 NDUFS3 YARS2 CRIP1 HNRNPL TIPRL SERPINB1 NIPSNAP2 RBBP4 ITGA3 UGP2 SLC30A1 SUB1 PPP6R3 IARS1 GSN DDX24 MGST1 HSPA4L RPL15 SDHB CKB GSTM3 ACTR1A CCAR2 NARS1 PPP1R13L FLOT1 GOLIM4 PDIA3 EMD NUP160 SUCLA2 KRT8 AIFM1 UGGT1 ANXA7 ATP6V1E1 FABP5 RPL38 YWHAQ NMT1 FUBP3 SYMPK ZC3HAV1 ADAM9 SNRNP70 ECI1 UTP3 ATP5IF1 SCAMP3 NDUFB10 AK1 COPE PRRC1 RBM12 ATP5MF PDIA4 PLRG1 MRPL47 TPX2 AIMP1 ANXA11 SNX6 PPP5C RHOA UBL5 SLIRP BAG2 PPIB ANXA1 CPT1A TBCA NGDN RPL3 SPTLC1 CPS1 ROCK2 DBNL XPO7 IGF2BP3 MTX2 AP1M1 TRIO PTDSS1 NDUFV2 SLC25A6 LSM4 COMMD9 TPM2 PSMD1 DAD1 TXNL1 PACSIN3 GLOD4 HSPA9 ATP6V1A SMC4 SKIC3 HSPD1 KYNU NDUFAB1 NUP54 ABRACL NCAPH MCM5 HUWE1 IGF2R H2AZ1 GNL3 OAT NASP PPT1 TRIM28 PALM2AKAP2 XRCC6 FLNB BCAS2 SPTAN1 MAGED2 FTSJ3 PRPS2 NDUFS2 TIMCC ARCN1 DPYSL3 SRP68 NIPBL SEC31A CYCS SNCG NUP62 EIF3F NUDC ORC3 FKBP2 ABCE1 ERP29 PPA2 PSMG1 CS SLITRK5 AGPS VCP DDX18 TGM2 HADH POLR2E PPIE TMX3 TPM3 STOML2 FAF2 SEC13 HACD3 UQCRC1 PSMD6 PML CCN1 SOAT1 RPL26L1 NDUFAF4 TMED2 RRP12 CRYZ STAT1 M6PR COPS4 PSMD14 RTRAF CANX MRPL11 FLII AFG3L2 EIF2B3 CAD PDCD4 ACAD9 HDGF AK3 FTH1 FKBP1A EXOSC10 LAMB1 VASN DDX23 NEB UTP15 MRPS5 PPIA SERBP1 RO60 RPS2 TPD52L2 WDR70 GRSF1 KLC1 UHRF1 CDK2 LRPPRC MYO5C PGD SEPHS1 EXOSC9 FUNDC2 NUDT21 RPRD1B CPSF7 EXOSC2 ADSL HMGB2 RPL8 CEP63 LMNB2 NUP210 COPA ATP5PB STT3B RAP1GDS1 RPL37 CEBPZ ACSS2 RPS14 IKBIP MFAP1 LUC7L3 MTPN RNH1 TES PNO1 RAB13 ATAD3B WDHD1 CNDP2 MCM6 PSMD3 MLEC UBE4B UBE2Z NBN ELAVL1 TRIR SFN MAP4 DDT PLS3 EIF3I BST2 NUCB1 ERH ARF4 GLRX3 COX5A METTL13 COPB2 DDX56 CTNND1 TIMM10 SCYL1 MYL9 SNX5 WASHC5 OPA1 TBCB CDK1 IARS2 CKS2 RAB3GAP2 H3-3A LTA4H PNPT1 TOMM20 PFN1 PGRMC2 FAM120A NOC3L LAMP1 MTHFD1L PSIP1 NIF3L1 HLA-A GAPDH PAK2 FLOT2 YWHAB EIF3K ZNF207 EEF2 RAB1A PSAT1 VAPB IQGAP1 RBM39 GSK3B METAP1 ASPH PPP2CA PRDX5 PSMA3 RPL22 INF2 VDAC3 YTHDF2 TRMT112 ACOT7 LAMC1 CDC37 RFC5 GMPPB PTGES3 SNRPD2 HMGN5 ANXA3 SSRP1 NUP58 PMPCB CTSA RPF2 DDX1 ENO1 SUPT16H ATXN2L EIF3B CFL1 IDE ERO1A HMOX2 ASNS SUGT1 MRPL58 MEMO1 DDB1 ATP2A2 MRPS9 PDCD6IP PDAP1 BCLAF1 CAPN1 SLC25A1 ABHD10 KHDRBS1 LYST COX6C PEG10 CNN2 CTTN ATAD3A XRCC5 ITGA5 UTP20 USP14 HNRNPUL1 THRAP3 UFC1 DDX20 DNAJA1 SYNCRIP NAMPT PRKCSH MCTS1 RPS8 SERF2 ABCD3 SLC43A3 DAP SRPRB PPP2R1A SNW1 VCL ADSS2 AARS1 TKT GDI2 PSMA6 COA3 CLTA LARP4B NUP155 VPS29 DNTTIP2 EIF3L UQCRQ KPNB1 ABCF2 HYOU1 PAPSS2 EBP SLC25A13 MARCKS VDAC2 FADS2 ILK TPD52L1 MACROH2A1 DDX39A MIX23 RBM15 NQO1 LIMS1 SNRNP40 SARNP PPP6C CD63 HCFC1 SMC2 TTC1 DENR CKAP4 CAP1 RPS15A STMN2 PYGL ACTN4 PSPC1 RPS7 NUP98 UBE2L3 TUBB RRP1B NDUFS8 PITPNB EIF2AK2 ERGIC3 AIP APRT NSUN2 SWAP70 HTATSF1 NOP58 UBTF GTF2F2 RPL13A UBE2M RPLP2 SET S100A4 RPS9 ADK PSMB7 SMARCC2 YIF1A RPL6 PARP1 UMPS BAZ1B NAPA PSMC1 RAVER1 CWC15 RAI14 STOM DPYSL2 PDCD5 SIL1 LUC7L TRIM4 NACA IL18 TXLNA PSMB1 MVP SRSF6 CAPZB H1-2 PDIA6 DTYMK BUB3 WDR3 BRIX1 MRPL14 DHX9 L1CAM CHORDC1 PDCD11 RPL10 ANP32E OGDH EWSR1 DNAJA2 ETFB VIM GPC1 CD9 TUBA1B PYCR2 DYNLRB1 EIF3A SSR1 PARK7 PREP NDUFS5 RALY TGFB1I1 MCM7 ATP1B1 PSMD13 EDIL3 NSA2 NDUFA10 QNG1 SNU13 SCP2 AKR1A1 FKBP11 CAMK2D FDPS SPTBN1 RTN4 VMP1 NNT MPDU1 TPRKB NUP153 ENAH ZWILCH COX4I1 PDLIM1 KCTD12 LRRC47 EEF1A2 PTMS FKBP10 AQR CSTB ARL1 GNAI3 RPL18A STXBP1 RDX RPS27 MSH2 CDC5L TECR RRS1 G6PD HNRNPR VAT1 LMNA ELP1 TUFM RALA WBP11 YWHAG TM9SF3 ELOC TCOF1 GCLM DHCR24 OGT GANAB COPB1 ECE1 GNPAT ALDOC RBM10 SUCLG1 HNRNPU SLC25A12 TPD52 AHNAK PPIH PUF60 RPS27A AUP1 MYOF RBM26 RPL10A SLTM HMGA1 RPS23 BUD31 CLU CMC2 CLTB HSPA14 PFKM HAT1 SMARCC1 RRM1 DNAJC7 PITRM1 LMO7 MTCH2 ATP5F1C MAP1B VAMP8 PNP LEO1 HMGB3 RPL23 PLCB3 ALCAM UBXN7 CTSZ NUCLEOLIN UROD PRPF31 SYAP1 U2AF2 CRIP2 DNMT1 IDH1 TFAM LPCAT1 TYMS CACYBP CNOT1 CYB5R1 PSMD10 PSENEN API5 DKC1 VPS4B NPTN IDH3A SCARB2 TOP2B TARDBP HNRNPAB HNRNPDL CBX5 BAG1 SRRT SNRPA1 TRMT10C MANF NUP93 CDH2 RAB18 H4C1 ZC3H15 S100A13 SSB H1-5 SPINK6 SKP1 DNAJB4 PFDN1 WDR1 SEC62 FARSB ANXA5 MATR3 SF3A3 RPS11 IK ACO1 GPD2 APMAP NAA10 COX7A2 SDHC MAGT1 DEGS1 GSR MBD3 RFC4 PSMC2 CDC123 CYB5B MCAM MRPS15 PIP4K2C BTF3 MCM2 LGALS3BP TAGLN2 FUS B2M RARS1 NUMA1 THOC7 RCN1 CLPP FMNL1 MYH9 LSM7 MRPL44 PCNA VBP1 RAB14 DAP3 NOP2 PARVA UBR4 CDV3 MRPL10 AP1G1 PLOD2 PLEC RANBP1 ATP6V1B2 IPO5 EXOSC4 PDHA1 PRDX1 SMC1A SF3A1 GHITM MAT2B WARS1 PSMB5 HGS COPZ1 PTGR1 HDLBP NDUFAF2 CABP7 NPLOC4 TMEM43 PLOD1 ELOVL1 CUL4A MYDGF CNPY2 ABCF1 SNRPB2 RPL28 ARPC2 PGK1 ESYT2 HSP90AA1 STMN1 PSME2 PSMA5 PRKAR1A EIF5 RPL24 CHTOP TCP1 PRPF19 GRPEL1 GDI1 YWHAH CAST NOL11 EEF1D FKBP3 MRPL46 SAE1 FXR1 EEF1B2 EBNA1BP2 UBE2J2 PAFAH1B1 MT-CO1 WDR82 PDS5B UQCRB POLR2A EIF3G SEC61A1 HARS1 POLA2 USP7 VPS35 KPNA4 MSI2 SRP9 CLTC FXR2 TSFM HPRT1 MRPL30 LSM12 RBM28 SAR1B KPNA2 TMPO FECH RPL7A RAD50 SCO1 TPI1 SMARCA5 RPSA CCDC86 GSTO1 LSM2 UGDH GMPS RPA2 NUP133 CALU OXCT1 KIF20A CTNNBL1 RSL1D1 RRBP1 ACAA1 ARGLU1 RPL21 TUBB6 GNB2 SKIC8 TUBB8 H2AC21 SLC25A11 TRAM1 CAPZA1 TM9SF4 RBM3 DIS3 CD59 PRDX3 QRICH1 PHPT1 DAZAP1 GNB1 TPM4 DDX42 TLN1 SCAF11 RNPS1 DYNC1LI1 SF3B2 SACM1L SLC16A3 PFDN6 OGFOD1 ARPC5 NUP205 MTA1 CAPN2 EIF3J LPP RPA1 TMCO1 ILF3 DLD KPNA1 BASP1 LRPAP1 TWF1 CDC42 UBA1 CIAPIN1 SEC61B ECH1 RAE1 UTP6 TSR1 TXNDC17 VASP DBN1 DCTN2 GTF2I RHOG ELAC2 ARFIP1 GSS RPL5 GLUL RDH11 COX5B POLDIP2 CCAR1 TOMM40 SQSTM1 SPATS2L CCT4 SRRM2 DHFR DYNLL1 PRPF4 DDX17 PDXK FAM3C SRP19 MRPS16 STAG2 PPID SF3B1 SF3B6 NDUFB5 PIN1 HDGFL3 MRPL9 POLD1 CAPNS1 TUBA4A NDUFA2 PEBP1 PDS5A GLYR1 COPS8 RPL9 ENSA RPS20 AHCYL1 CD46 CYFIP1 PRPF40A IDH2 GFM1 HK2 SRSF4 HIBCH RPL32 XPOT DBI SRP14 STT3A LMNB1 SBDS AP2A1 PPP2R5E NAA50 SDF2 SH2D4A ABCC1 STIP1 CAP2 VAPA PRPF6 HSP90AB1 NDUFA9 TP53BP1 ARL3 GPATCH4 AK2 GATAD2B TNFAIP8 FERMT2 TNPO1 ACO2 DNAJB11 PDHX DNAJC8 RAB2A NTMT1 IDI1 SH3GL1 PAPSS1 EHD1 RPL35A PON2 EIF4H ALDH9A1 SUMO2 UFD1 CKS1B PHF6 SAFB RPS17 PSMD2 MAP7 NAA15 RAB7A LIG1 G3BP2 HSPB1 TXNDC5 OSTC TOP2A VDAC1 SRSF1 NUP214 NAP1L1 DDX47 KTN1 IDH3G FGF2 ATP6V1C1 RAD21 UPF1 PRP4K FSCN1 SFXN1 RPL11 SRP54 CBS DDX6 PSMD8 SRPRA TSN SLC25A4 EZR AKR1C2 FEN1 CHD4 ATRX AP2B1 EPB41L2 RNF20 ARL6IP5 SDC2 SMARCA4 FAM114A1 TOMM70 PTPA TMEM14C RANBP6 PFDN4 GPKOW RPS3A SNRPD1 ACTR2 IGFBP7 CDC73 ATP5F1A GOLPH3 CAVIN1 SLC2A1 ESYT1 SF1 YLPM1 GYG1 RPS27L SRSF9 DHX30 NDUFA5 COX20 MRTO4 ACOT9 TPT1 TMED9 GALNT2 PPIC WDR18 PRRC2C HADHA WNK1 RNF150 EXOSC7 CNN3 HSPA5 MSH6 TPM1 SEC23IP SLC25A24 HADHB CHMP5 MAT2A FUBP1 ACSL3 EIF2S1 DYNC1I2 MYL6 PAIP1 COASY PALLD MYBBP1A ANTXR1 MRPL28 PES1 LARP1 GNG12 HNRNPA2B1 KARS1 TFRC GNG5 CAND1 METAP2 SLC1A5 LIMA1 MTHFD1 SF3B5 BSG CUTA SDHA NPEPPS VPS28 CHCHD4 RPS16 CLASP1 PSMD5 TUBA1C BCAP31 SUN2 TPP2 HYPK ME1 POGLUT3 RMDN1 SELENBP1 FKBP4 HEATR1 LAS1L UTP18 DCUN1D1 LDHB FIS1 CLUH ATP5ME PTPN1 EEF1G RBM8A TIMM9 HSD17B10 ZW10 RPS24 CCDC124 DDX39B RPS25 PPME1 ACBD3 NUDT5 SH3BGRL3 RAB32 RCC1 MRPL3 YARS1 HNRNPK IGF2BP1 SCCPDH PSMD7 DYNC1H1 IPO9 BOLA2 DNAJC11 RNPEP ATAD1 ARPC1A ETF1 BLMH EPHX1 COTL1 RPL18 SLC7A5 MTDH LSS GOT2 TSLIG3B CCT6A PSMA1 CTSD VWF MYO1B DDX46 TNNI3 RRP8 ZNF326 PSMC5 PTP4A2 MYH10 TOP1 DNAJC3 MDH2 TIMM50 CAPRIN1 GRHPR RRP15 AP3S1 FARSA FKBP8 ANAPC7 EPB41L1 HSP90B1 TFB2M ELOB HNRNPH1 HMGB1 HACD2 EXOSC1 PRPF8 NONO MTX1 ZRANB2 PRDX2 PRIM2 ACTL6A PFDN5 FLNA CSRP1 CTSC DEK PICALM CHMP4B CCT8 PCBP1 CALR FBL OXSR1 SRSF2 RTF1 KPNA6 PSMB2 NT5E RPL26 VPS25 MT-ATP6 MYH14 GAR1 SAMM50 RPL23A NUBP2 EFTUD2 BLVRA DHX58 GLG1 SNRPC PSMB3 TFG HMGN4 SCFD1 CHCHD3 PSMA4 LRRC59 SEC63 CALD1 PIGK COA6 SNRNP200 RTF2 SUMO1 MRM3 KPNA3 NAT10 RAB1B AHNAK2 COPG1 GUK1 NUP107 DIDO1 LAP3 RPL29 SRP72 HNRNPF GTF3C4 POLR2H DDX5 B4GALT1 RAB35 CHLSN FASN POR PRKDC NDUFS1 CSRP3 C1QBP PSME3 GIPC1 GSTK1 UBE2H MRPL12 PFN2 FANCI NIT2 ATXN2 LRRFIP1 UBE2N SERPINH1 CELF1 RHEB JUP OSBP TOMM22 PTPN11 MGST3 STUB1 CLIC1 AGFG1 TCEA1 RPL37A RPS6 SF3B4 PDCD6 NUP50 TMX1 THOC3 TOMM34 RFC3 LMAN2 ENY2 RACK1 EGFR IQGAP2 NCBP1 SMS CPNE1 ZC3H14 DDB2 EIF4B HINT1 TCERG1 RPL7L1 FAM50A MCCC2 UBE2C CMPK1 P4HB GLO1 SSR4 GART HMGCS1 ARHGAP1 COX7C ACAT1 CCT2 TOR1AIP2 MESD HDAC2 CAV1 RPL3L HNRNPA3 PCBP2 DNAJC21 PELO KIF23 PSMC3 PHB2 BLVRB GOT1 MCM3 CLPTM1L EIF4A1 RPS4X PHF5A EMC7 RHOC CEP290 SPCS3 C19orf53 AKR1C3 MRPL49 PSMC6 ADH5

Column: EMBJ-37-e99777-s003.xlsx-SILAC_rew-Gene_names
Caption: cell culture in the presence or absence of q for 3 weeks (Fig EV3A–C, **Dataset EV1**)  Dataset EV1  Click here for additional data file
Genes (1768): S100A10 LYST NMT1 RBBP4 SLC25A5 LAS1L RPS15 SMC3 SERPINB6 SND1 MRPL41 NUP210 EZR LTA4H ABCF2 NAMPT DDX46 TARDBP HMGA1 YWHAZ PSMD8 GBF1 NIBAN2 GAR1 FUBP3 PACSIN3 SCP2 SNU13 LRPAP1 MSN OGDH RPS27 RPL22 SCRN1 BOP1 ATP1B3 MYL6 HNRNPR ERGIC3 FLNB DARS1 PPP6C ALKBH5 PCBP3 CDC42 LRRFIP1 SF3B4 ZWILCH MPC1 HNRNPH2 MRPL47 WARS1 EBP DDX50 PCBP1 APEX1 CDC42BPB GLOD4 PSME2 LSM2 MTHFD1 LDHB LETM1 PSMD2 PPIA ISG15 ATP5ME ZYX SDHB HNRNPAB TFAM COA3 RBM12 HNRNPDL SLC43A3 GHITM RPL9 RPS20 GPC1 PSMD6 HLA-A COPG1 PON2 TMED10 LYAR SUGT1 MYCBP PSMC3 RPL35 FANCI MCTS1 THOP1 TUBB2B PARVA ITGB1 SPTLC1 IK SRP54 CLU RPS13 DDX27 KRT17 CYFIP1 CCT7 YWHAH PUF60 MAK16 CYB5B CSTB TMPO TFB2M CCT5 ILF3 COPS5 NHP2 RPL26L1 SRSF1 RPL19 FECH PSMC2 CCT2 H1-0 KHDRBS1 IDH2 PEG10 DYNC1LI1 TNFAIP8 LUC7L3 AHNAK2 MRPL46 CORO1C RPL23 U2AF2 VAPA NDUFA9 ALDH1B1 AFG3L2 SNRNP70 PLOD1 PRSS35 ANGEL2 HSP90AA1 SRPRB RPL28 NOC2L TPI1 AHSA1 DAP3 RFC5 RPS27L THOC5 PABPN1 COX5A TPD52L1 RBX1 VPS35 TRMT10C CDK2 EIF4G1 NIFK RHOC CBS KRT7 PSME3 RAB18 SUMO3 HCFC1 TCP1 XRCC5 UBE2I PSMB7 SET KPNA3 TP53BP1 H1-10 RAP1GDS1 GPI MTAP KRT18 PCNA NUP58 PRDX2 RPL23A UAP1 ABCE1 ITGA5 CKS2 NUP107 IDH3A RPL14 EIF5 NUFIP2 FKBP10 PIN1 RNPS1 GFPT1 PGM2 VDAC1 RPS17 USP10 SH3BGRL3 CCDC124 STXBP1 PARP1 IMPDH2 NKRF HADHB GSR DLST NPEPPS MCM3 EFTUD2 LSS EPPK1 RHOG EIF3L EIF3E FHL2 OSTC LARP1 NARS1 PPIB CKAP4 DNAJC8 SMAD2 FIS1 LASP1 AKAP12 RPL18 HNRNPF MYBBP1A SQSTM1 TIMM13 UBA1 PLOD3 ATP6V1A RAD50 ADAR PSMD1 SNX3 PCBP2 TRMT112 NDUFV1 SDF2 RBM3 DARS2 SLC30A1 ATIC TOMM70 PFDN4 SERF2 TTLL12 DAG1 ACTN4 DDX17 GNAI1 BST2 COPS4 SF3B1 PFN2 CTSA RPL36 PSMD12 ROCK2 CCT3 COTL1 COPA RRM1 EPB41L2 CPT1A DDX24 DBI RHEB MCM5 PSIP1 STIP1 TIMCC SLC25A13 FADS1 UFD1 GNL3 EIF4H PSMB3 RSL1D1 NUP155 RPS23 DBNL ELOC MEMO1 TFG NOP10 RDX ETFA RPL3 MRRF DIS3 YWHAE PSMA6 PRKAR2A EWSR1 SRI SF3A1 YWHAG PABPC4 MYH10 RNH1 PES1 DDX18 EIF3G RUVBL1 GYG1 IMMT PTPN11 PRPF3 KRT8 VAMP7 SNX1 H3C1 ELOVL5 SFPQ RPL12 CUL1 GTF2I NUP214 TOP1 CLTB COX6C RPS24 HMGCS1 AIP ELOB COPS3 UGGT1 XPO5 CD9 ACSL4 PTDSS1 PRDX5 TAGLN P3H1 DYNC1H1 RPA1 CBX5 ATAD3A ACAA2 SF3A3 TOR1AIP2 SPCS3 NT5E ALDOA CALD1 PAFAH1B2 SMARCA5 RPA2 HCCS LGALS3BP TSLIG3A RBM8A PSMA3 RFC1 ATP12A HINT2 THOC2 FLNC NONO TCERG1 FKBP1A PSMA7 ZC3HAV1 PAFAH1B1 GSTM3 USP5 DEK PSAP GMPPB MARCKS H4C1 UTP3 PDIA4 SLC7A5 NOP16 FUBP1 GPX8 DYNC1I2 PAPSS1 SNRPE APEH RANGAP1 CS DYNLRB1 RPL26 AK2 DPYSL3 GAPDH STOML2 UBXN1 AKR1C2 HK1 SRSF2 GSPT1 LGALS1 GOSR2 LRPPRC SOD2 ARF5 NIPBL POGLUT3 COPS8 NDUFB10 VDAC2 PTGES3 IWS1 NUBP2 KPNA2 SUCLG1 NUMA1 CARHSP1 SLC25A11 ALPL SRSF10 ATXN2L TOMM20 GMFB PDXK ACO2 TRIM4 RPL5 MYO1B IPO9 RPS16 UROD SF3B5 MRTO4 GOT1 GRSF1 LIG1 CYP51A1 CTTN HSPE1 SSB DNAJA3 SRSF6 NAT10 OSBP RTCB PSMB1 SSR1 ADSS2 C19orf53 SERPINH1 ANP32E AKR1B1 MESD PSMD13 PRPF6 IDH3B ACTL6A ARPC2 HACD3 DDX1 MIX23 SERPINB5 H1-5 CMPK1 NDUFA8 PALM2AKAP2 VASN ESYT1 MRPL3 CHMP4A RRS1 EIF4E MGST3 TARS1 SERPINB1 SSR3 ADSL PPID NUP54 ALDH9A1 SLTM AGPS ERH SPCS1 NAXE DKC1 MAPRE1 FDPS CLIC4 TCOF1 NCAPG FLOT2 NUDC DHX36 CPNE1 MVP NOD1 DDX23 SPATS2L WDR3 MACROH2A1 SEC23IP MAP7 CSNK2A2 NDUFS3 PSMD4 HNRNPD CSRP2 PAPSS2 TXNL1 CTPS1 ATP2A2 RAB35 DYNLL1 RANBP2 OCIAD1 MIF CSE1L TUBB6 MAT2A MRPL11 H2AC21 CCDC47 NOLC1 CD46 SON NAA10 WDR18 MCCC2 ERLIN2 STMN2 RPL37 GATAD2B RPS7 NDUFAF4 SF3B3 PITPNB FABP5 HPRT1 PDCD6 VPS26A PPP5C HSPB1 SHMT2 CAT CKB BAZ1B PLA2G4A AGFG1 NPM3 DUT CNPY2 CCDC86 HGS OTUB1 CYB5R1 SNRNP200 PTPN1 CTNNBL1 C11orf98 GNAI3 KIF11 ANXA7 TGM2 KTN1 CCN1 KARS1 SNX6 RAB1A PTRH2 CAPN1 SUPT16H DTYMK YARS1 RPS4X REEP5 CATSPERZ TUBA1C GANAB PDLIM1 CALR EEF2 OXCT1 PYM1 MGST1 CHCHD3 AP3D1 SLC25A4 PPP1CB PALLD TPM1 KPNA4 SPCS2 CANX TRIM28 CD63 PDCD6IP KANK2 RPL34 RTRAF UQCRC1 MRPS30 APMAP PHB1 SWAP70 RAB32 DDX5 NCAPH MRPS22 KIF23 EMD EPB41L1 LUZP1 RPN1 CDK1 SKP1 PDIA6 LONP1 RPS21 PRKCSH RPL13 CAPZB CRIP1 RAI14 SH2D4A NUTF2 SLC1A5 ACAT2 PUM3 RPL31 ITPA ANP32B PRPS2 H1-4 CDC37 WDR12 SMARCE1 SEC63 PDCD4 HDAC1 NGDN ESD PLEC ABRACL BMS1 AP2B1 PRPS1 GNPNAT1 WDHD1 BIN1 G3BP2 METAP1 COPB2 PGK1 ATP5MG ANTXR1 HEXB NAA15 DAZAP1 PFKM COX7C UQCRQ ENSA PDCD11 IGF2BP3 FLOT1 RBM15 COX4I1 PRPF4 AKR1A1 ARGLU1 NPLOC4 UTP18 CAPRIN1 SRM NUP98 FASN H3C15 GPATCH4 ETF1 P4HA2 RNF150 CMBL TRIR SURF6 LMNB1 CD47 CD55 ACTR3 BUB3 GRHPR POR VASP ACP1 MRPS23 PMPCB CSRP3 H2AZ1 CAD ACOT9 RPS27A TMX1 RPS6 VPS29 PSME1 UBE2N PPT1 RAB21 MYH14 ABHD10 FARSB GGCT NOP58 B4GALT1 PPME1 BTF3 SEC61A1 PRPF31 SNRPD3 SEC61G PFDN2 EEF1G BCAP31 EEF1A2 AIMP1 RAD23A GIPC1 LMNB2 ATRX DSTN RPF2 AHNAK SSRP1 MRPL9 ARFGAP2 MAPK1 CBR1 EIF2S1 CDH2 NQO1 EIF3F AP2A1 NEBL GOLGB1 SRSF5 SPTAN1 PGRMC2 AP1B1 PNP FRG1 TPT1 RRBP1 SRSF7 ECPAS ANXA1 NPM1 RCN1 COPE ETFB TUBB PSMC5 COXFA4 DPM1 DPYSL2 AK3 LGALS3 TNPO1 ME1 NACA EIF6 SRP9 ASPH TPD52L2 TSR1 YWHAB AK1 PAK2 RPLP1 SART1 RPS15A RPL30 TMEM14C SLIRP PHGDH RPL18A POLR2A S100A11 SEC13 ZRANB2 PDHA1 HSPH1 MLEC GLG1 HMGN1 RPL32 HSPA4L DDX47 TXNDC5 TMED9 NOL11 SEC31A ECI1 UMPS MPRIP RAB10 PPP4R2 ATP5MF HSPA9 RAB7A SEC61B PDS5B IPO5 LRRC59 GSN RPL3L FKBP3 IRF2BP2 PDLIM5 HDGFL3 PPP6R3 DNTTIP2 SLC25A3 PKM DCTN1 EXOSC9 ADAM9 GSTM4 VCL EPRS1 RPS8 MRPL44 CDC5L KHSRP ACTB PDIA3 MEIS1 RPSA MAGT1 RBM28 KPNA1 IPO8 MRPS27 STUB1 PFKP SF3B6 DLD MTA2 TMOD3 TMX3 H1-2 SBDS RCN2 LSM14A VAT1 SMN1 RCC2 MCM4 NUP205 FTO CPSF7 MISP P4HA1 MRPL45 IARS1 DDOST CORO1B ARHGAP17 TSFM RPS25 DENR TUBA1B SEC62 KPNA6 ZNF207 SACM1L EXOC4 GOLPH3 NAP1L1 PDCD5 ZMPSTE24 DNAJC9 GRPEL1 GMPS RPL6 ECH1 NAA50 TXN ACSL3 SMC2 MRPL33 CCAR2 RPL11 MTHFD1L RPL36AL LIN7C ARHGDIA PARK7 SPECC1 RPL38 ARHGAP1 TOMM40 HMGB3 ATL3 SRP68 CHD4 ACOT7 SLC2A1 HNRNPA2B1 HARS1 SYNCRIP RPS12 SNCG OGFOD1 PFN1 PICALM RPL10A ECE1 PSMG1 KYNU ACAD9 PDAP1 GCN1 TPD52 DDB2 PRMT1 PHF5A ELOVL1 DNAJC21 ACTR2 LPCAT1 SF3B2 PRPF40A MAT2B SSBP1 ANXA11 BCLAF1 PSPC1 DNAJA1 SCD DRG1 RTN3 IDI1 NAP1L4 RPL29 YY1 DCXR NAPA HDAC2 RBM25 CLTC OLA1 SDHAF2 CUL4A RPL27A ACADM UGP2 TMEM43 NUP133 SAP18 RRP12 BAG1 HNRNPM HSD17B10 GLRX3 HNRNPL PPIC MAP2K2 MRPL13 FERMT2 ABCF1 CDC73 ATP5IF1 CEBPZ SRRM1 GPKOW GUK1 CUTA EXOSC10 IDH1 ZNF326 TUBA4A ATP1A1 ANP32A ARFIP1 API5 PGRMC1 CNP HACD2 ACO1 AP1G1 TIMM44 PIR HAT1 BPNT1 TXNDC12 GPS1 PSMA2 LRRC47 MATR3 TMEM33 ALYREF NDUFB11 CACYBP PPIF FAM120A ZC3H14 PNN ALDOC MTCH2 LAMB1 ATXN2 NCBP1 HP1BP3 COPS2 ATP6V1B2 UBE2Z ITGA3 DHX15 BZW2 ADNP GSTK1 MBTPS1 RPS19 CISD2 SNRPA HIBCH ZC3H18 NDUFS1 PGAM1 MCM6 MRPS5 GNG5 SOAT1 TYMS HNRNPA3 HNRNPH1 RBM17 MANF HDLBP UTP20 SNRPB2 QKI STT3B CKS1B UBL5 WDFY1 FKBP11 OAT EIF3M PSMC4 UBAP2L PGLS MBD3 CNN2 RAN GALNT2 PPA1 IPO4 DHX9 HYOU1 DNAJA2 RPL7 CHMP4B SMARCC1 USP7 ACBD3 RARS1 HMOX1 STMN1 RUVBL2 ESYT2 RPS5 NDUFS6 SNRPD1 HSP90AB1 EHD2 RPL21 CTNND1 ITGA11 TPR THOC3 NSF RPL27 TBL3 ALCAM GNB2 P4HB LMO7 NDUFS5 CNN3 RFC3 EIF1 FDFT1 EIF2A CWC15 CTSZ FGF2 COLGALT1 FKBP4 SNRPD2 TIPRL MICOS13 MRPL15 MYDGF MDH2 DNAJC7 COA6 GFM1 DDX39B ILK LAMP1 XAB2 ATP5F1C ATP5PD ATP6V1C1 SSR4 VIM ACTN1 CYCS ALG5 DDX39A CLUH DECR1 TECR TGFB1I1 CD44 MBOAT7 SUB1 PCID2 HMGB1 PREP PLS3 DNM1L CDC123 TPM4 EIF2AK2 RPL37A VPS25 AIMP2 ARPC5 DDX21 UBE2J2 PDLIM7 TES SLC25A1 DHCR7 UBE2H CRYZ DDX54 FLNA CTSD CLPP DNAJC10 PSMG3 RALY BOLA2 NNT USP14 CPS1 EEF1B2 HSP90B1 PTMA HINT1 ACADVL TOMM22 RPRD1B SUPT5H CAPN2 COPS6 SFXN1 RBM14 LUC7L2 PHPT1 TUFM UFM1 PPIE PFDN5 S100A4 PNPT1 FLII RBM26 HTATSF1 EIF3I PQBP1 NCKAP1 PSMB5 SEH1L VAPB FKBP2 SF1 EIF2B1 NUP160 SAR1B POLE3 GSTO1 HSD17B4 PA2G4 COMMD9 AHCY NME1 DDX6 AKAP1 NUDT21 RACK1 CNBP HNRNPA0 G3BP1 ALDH18A1 DNAJB11 RPS29 HDGF FSCN1 ACTBL2 ITGB5 RECQL PPM1G PSMD10 TPP2 PRPF19 CSDE1 MSI2 TWF2 H2BC13 SLC16A3 WNK3 MYOF ATP5PB RALA RPS14 RPL13A NRDC CNDP2 PAIP1 TALDO1 UBA2 TSLIG3B VMP1 ENO1 S100A6 LDHA MTX2 ATP6V1E1 LARS1 APRT RAD21 CHTOP ADK RNPEP CDV3 LMAN1 ADRM1 GPD2 DAD1 CALU BANF1 PRDX6 M6PR ATP5F1B WDR1 BZW1 S100A13 MKI67 RPLP2 FASTKD4 PSMD3 GTF3C4 PLOD2 PSMC1 PPP2R1A MAGED2 PYGL RRP1B SNW1 MRPL49 CLINT1 ZC3H15 SDHA ITPR3 LAP3 RAB5B CTNNB1 NDUFA5 LMAN2 LPGAT1 COPB1 CHORDC1 ELAVL1 EIF4A2 TOP2B HIBADH TRIP13 KIF5B STAT1 WLS EIF3H PRKAR1A SLC25A24 SAE1 UTP15 RPS3A EBNA1BP2 TRAP1 YTHDF2 EXOSC1 YBX1 HNRNPU EEA1 RSU1 EIF3J CELF1 SUCLG2 OXSR1 MCAM MT-ATP6 ATP6V1G1 VCP ARL6IP5 TXNDC17 XPO1 GTF2F2 METAP2 TUBB8 RBM39 RPL24 DIAPH1 AIFM1 SLC25A6 HMGN5 SRSF3 MCM7 PSMA1 UQCRC2 SNX12 RFC2 CPSF6 COASY PSMD7 MRPS9 CYB5R3 BAG2 APOOL COX7A2 PTMS C1QBP CLPX TPM2 HMOX2 SPTBN1 ARCN1 PAICS GSTP1 HSDL2 SMU1 LBR PRMT3 NDUFS2 FAF2 BUD31 G6PD PSMD11 PLIN3 CFL1 TFRC UGDH GET3 PRPF8 HM13 CAP1 DHX30 FBL B2M SMARCA4 EEF1D ARF4 RAB5C HSPA14 NUP85 ATP5PF PCNP GCLM HMGN4 CAPG TTC1 IARS2 EIF4B DAP ENAH GOT2 WASHC5 TJP1 CHMP5 RAB14 RMDN1 LIMA1 LIMS1 ATXN10 TPM3 SERBP1 MRPL12 TKT VTA1 USP39 GTPBP4 ADH5 H3-3A IPO7 SMC1A SNRPA1 HADHA FAM50A LANCL1 OGT TAGLN2 ABCC1 IQGAP2 TXNRD1 DNAJC11 EXOSC2 EDIL3 ATP5PO GSS CSNK2B CAVIN3 PNO1 EPHX1 DDX42 ALDH3A2 NOP2 AARS1 RBBP7 GART PLAA NUCKS1 RPL4 NUP93 NDUFA2 CERS2 CPNE3 SAMM50 PEBP1 NDUFA10 SCYL1 PTBP1 RHOA STRAP WDR77 PRKDC ACIN1 MSH6 NNMT JPT1 TCEA1 MAP4 SCO1 PRDX3 ANXA5 DHCR24 SDCBP PC TTC9C CYRIB ALDH7A1 PCYOX1 GAK CLPTM1L HSPA4 RAVER1 SRRM2 DDB1 PODXL ACAT1 SRP14 DNAJC3 STAG2 DPY30 MTREX ITGA6 BSG DNAJB1 DSG2 HNRNPH3 CPSF4 NUP153 RPL7A MTDH CFL2 YWHAQ LIG3 FH DNAJB4 EIF4G2 RPL7L1 TMEM165 PTGR1 RDH11 ATP1B1 KRR1 CD59 CLTA HNRNPK SLC3A2 SARNP CAST IGF2BP1 CAND1 DCTN2 HNRNPUL1 IQGAP1 GLS SMS SRP72 GDI2 PSMA5 YLPM1 RPS2 HSPA8 PCMT1 STOM RFC4 EIF4A3 NPTN LSM7 RPL15 NUP50 SCFD1 ATP5F1A MTPN TBCB TIMM9 YARS2 ACTG1 RPL10 COMT EDF1 WBP11 TLN1 CAMK2D SDC2 TOMM5 SPINK6 PTTG1IP SMARCC2 NASP SH3GL1 SART3 CYC1 PRMT5 LMNA CAPNS1 TSN MYH9 WDR43 SUMO2 MSH2 PHB2 MCM2 NDUFS8 AP1M1 DLAT RPS11 TOR1AIP1 JUP SRRT SORD SURF4 ANXA3 NUCLEOLIN SMC4 CMC2 EHD1 UBE2C RAB2A LPP CRTAP SNX5 CRIP2 FUNDC2 CAPZA1 PGM1 MRPS18B RAE1 RPS9 HMGN3 BASP1 PRP4K EIF3D SUCLA2 AP2S1 NIF3L1 LUC7L RTN4 ACACA PPA2 BRIX1 RMDN3 TNNI3 FTSJ3 IL18 CLIC1 PDHB CCAR1 OPA1 U2SURP HMGB2 ARPC1A UBE2V2 GAPVD1 IDE KPNB1 VBP1 MYH11 VARS1 COX5B PPIH PRDX1 NDUFAB1 TOMM34 HYPK CUL4B RAD23B DHX58 SRSF9 AKR1C3 RAB8A DNM2 FARSA ARPC1B LAMC1 TMCO1 RO60 HSPD1 CCT8 TMA7 UBE2L3 RAB1B SAR1A RPL8 EIF4A1 PHF6 ZFR PSMC6 POLR2E CBX3 ILF2 IDH3G ACTR1A ARPC3 MYO1C GOLIM4 CAPZA2 RPL35A CCT4 RPN2 LIMCH1 BCCIP TBCA EIF2S2 EML4 NIPSNAP1 RANBP1 ZW10 ATAD1 YTHDC1 TM9SF3 NSDHL SDHC RANBP6 ERO1A FUS KLC1 XRCC6 AHCYL1 NOC3L PSMB2 PFDN6 NSUN2 SNRPC CAVIN1 GNB1 PMPCA VWF PPP1R12A ASNS HEATR1 SCAF11 HSPA5 NCAPD2 PGD SAFB VPS4B GEMIN5 ACLY ARL1 LSM12 MRPS2 UBTF BCAS2 SRPRA FTH1 NR3C1 MPDU1 NIPSNAP2 GDI1 CD151 DIDO1 CHMP2A UQCRB TIMM50 CTNNA1 VDAC3 TM9SF2 MDH1 TWF1 EIF3B ECHS1 FAM162A PRRC2C RPS28 EIF5B NOP56 CAV1 HADH RPS3 PTPA RCC1 CSRP1 SFN HIGD1A THRAP3 TIAL1 TRIM25 TMED2 MAP1B RRP15 SCARB2 ERP44 PSAT1 NUP62 FXR1 MRPL14 FIP1L1 DBN1 PSMA4 TOP2A YIF1A ITGAV ERGIC1 TMEM167A ERP29 EIF3A CIAPIN1 FEN1 KCTD12 SRSF4 NTMT1 SEC22B SKIC8 MTX1 POLR1B PSMD5 ANXA6 CHLSN FKBP8 SF3A2 NDUFAF2 RPS18 FADS2 CCT6A
